Gene lists read by software from the paper's tables and supplementary files (Rummagene). Names were converted to human gene symbols, whatever the organism studied; row order is not kept.

Genes (20): CEP170, FBF1, CEP164, CEP20, CCP110, OFD1, GAPDH, CEP162, CEP131, CEP120, ANKRD26, CENPF, KIAA0753, CEP83, CEP97, KIAA0586, IFT88, PIBF1, PCM1, ODF2
Column: JCB_202011133_TableS1.docx-0-Antibody
Caption: **Table S1**  lists primary antibodies used in this study for immunofluorescence and Western blotting  Click here for additional data file

Paper: PMC8276316
